Paper: PMC5762569
Gene lists read by software from the paper's tables and supplementary files (Rummagene). Names were converted to human gene symbols, whatever the organism studied; row order is not kept.

Column: oncotarget-08-113002.nxml--Genes
Caption: Each sample obtained approximately 3.32~4.82 Gb of cleaned sequencing data. As shown in Table **1**  The top ten upregulated and downregulated genes in cells knocked down AATUpregulated genesANKRD36BMMP1NBNBIRC3GOLGA8BLOC100508892HMMRPUS7LFAM111BSTAG2Downregulated genesID4ID2SMAD2PPIAEGR4ST6GALNAC2ID1SMAD4GPR56IER5L
Genes (19): ADGRG1 ANKRD36B BIRC3 EGR4 FAM111B GOLGA8B HMMR ID1 ID2 ID4 IER5L MMP1 NBN PPIA PUS7L SMAD2 SMAD4 ST6GALNAC2 STAG2
